Paper: PMC6894363
Gene lists read by software from the paper's tables and supplementary files (Rummagene). Names were converted to human gene symbols, whatever the organism studied; row order is not kept.

Column: f1000research-8-20975.nxml--Gene
Caption: are currently included on SNP microarray chips used by common consumer genetic testing companies. **Table 1**  List of porphyria-related pathogenic SNPs.UPWARD includes a tool built to map highly-pathogenic and likely-pathogenic porphyria-associated variantsURODPPOXCPOXHFE|LOC108783645HFEALADUROSHMBSDPAGT1|HMBS
Genes (7): ALAD, CPOX, HFE, HMBS, PPOX, UROD, UROS
